Paper: PMC9676238
Gene lists read by software from the paper's tables and supplementary files (Rummagene). Names were converted to human gene symbols, whatever the organism studied; row order is not kept.

Column: fimmu-13-1005695.nxml--Accession_number
Caption: genes were obtained by |log2FC| ≥ 2.0 and P < 0.001, as shown in **Table 1**  Partial differentially expressed immune-related genes (IRGs) and immune-related lncRNAs (IRlncRNAs) in PaCa based on correlation analysisCTSES100A6PLAUGMFGHLA-BC3AR1HLA-EEDNRAFCER1GMAPK3NOX4THBS1CD3EREG1AGPHA2PDIA2
Genes (16): C3AR1, CD3E, CTSE, EDNRA, FCER1G, GMFG, GPHA2, HLA-B, HLA-E, MAPK3, NOX4, PDIA2, PLAU, REG1A, S100A6, THBS1
